Gene lists read by software from the paper's tables and supplementary files (Rummagene). Names were converted to human gene symbols, whatever the organism studied; row order is not kept.

Genes (5): GAPDH HK2 LDHA PKM VDR
Column: Table_1.XLSX-Sheet1-Table_S1_Specific_primers_used_for_realtime-PCR
Caption: was used for normalization. The PCR primers used in this study are listed in **Table S1**  Click here for additional data file

Paper: PMC7078156
